Paper: PMC7708379
Source: Rummagene, which extracts columns of genes from supplementary tables. Genes are given as human symbols even where the study used another organism, and not in the table's order.

Column: fonc-10-605386.nxml--Epigenetic_Factor
Caption: Some compounds can inhibit the functionality of a whole family of epigenetic proteins ( **Table 1**)  Current inhibition assays performed for different epigenetic factorsDNA (cytosine-5)-methyltransferase 1DNMT3ADNMT3BHDACi (Zn dependent)HDAC6HDAC8HDAC3HDAC2HDAC4HDAC7HDAC11HDAC5HDAC10HDAC9NAD-dependent deacetylase sirtuin 1SIRT 2SIRT 3SIRT 5SIRT 6SIRT 7KMTiG9AMLL1EZH2DOT1LSETD7SETD8SMYD2SMYD3EZH1SUV39H2NSD2SETDB1SUV420H2SETD2NSD1PRDM9SUV420H1MLL3NSD3ASH1LSETMARMLL2MLL4SET1BSETD1AHistone-arginine methyltransferase CARM1PRMT1PRMT6PRMT3PRMT5PRMT7JmjCPHF8KDM2AKDM2BKDM3AKDM3BKDM4AKDM4BKDM4CKDM4DKDM4EKDM5AKDM5BKDM5CKDM6AKDM6BKDM7ALysine-specific histone demethylase 1KDM1BBromo and Extra terminal DomainBRD2BRD3BRD4BRDT
Genes (60): KDM5A, SETMAR, EZH1, KDM4E, KDM5B, DNMT3B, PRDM9, EZH2, NSD2, KMT5B, KDM7A, HDAC9, KDM4B, HDAC3, ASH1L, HDAC7, HDAC2, HDAC11, BRDT, KMT5C, PRMT6, KDM4D, DOT1L, KDM1B, HDAC8, KMT2C, PRMT5, KMT2A, SETD1A, SMYD2, PHF8, HDAC6, NSD3, BRD3, BRD4, SETD2, EHMT2, KDM2A, NSD1, KDM5C, SMYD3, KDM3B, KDM2B, HDAC10, KDM6B, HDAC5, BRD2, PRMT1, SUV39H2, SETD7, PRMT7, KMT5A, DNMT3A, SETDB1, KDM4A, HDAC4, PRMT3, KDM6A, KDM3A, KDM4C
